Source: Rummagene, which extracts columns of genes from supplementary tables. Genes are given as human symbols even where the study used another organism, and not in the table's order.

Genes (2370): FAM13A, ABCC3, VWDE, PRXL2C, CDC42EP1, ZNF253, CNOT12, DCTD, IFIT1, RCOR3, SGIP1, CAMKK1, DERL1, LRP10, RPL34, GRIP2, DNASE2, GPC1, MGST1, HELQ, ZNF24, IFT74, GSTP1, RPRD1B, FRMPD2, TRIM52, NT5E, CCDC60, AGTPBP1, KLHL15, MGAT1, LRRC8E, CLEC2D, ADIPOR1, UNC80, CDK4, MACROH2A1, PLXNA3, ADAM22, ZNF846, MAFK, SDCBP, SPATA7, SELENOM, MSN, PSMB7, TOM1L1, GAB1, KATNAL1, TNRC6C, MGLL, C12orf43, PLAT, ORAI2, AKR1C2, AP2S1, NEB, SH3RF1, RPS5, RPS21, TRIM2, TMEM35A, RAB31, CAPNS1, NBL1, TMEM154, GRIN3B, SNRPD2, TMEM184B, TBCEL, RECQL, CUL4A, KIAA0040, CEP43, GABRE, EHD2, DEGS1, B4GALNT1, NPY1R, EIF2S2, ELP3, YKT6, CHST11, BMP2K, TRIM58, SDF2L1, BMPER, RNF130, NPC1, NRSN2, FAM13C, GTF2I, MEF2C, DUSP3, RALBP1, SUPT7L, RBM26, ADGRL4, GPR176, RB1, LPCAT1, NAA40, TEX261, ACVR1C, LARP6, TMEM140, SCAPER, LTB4R, PPP1R1A, ARL17A, RILPL2, MFSD1, TBC1D20, KDM6A, HTATSF1, ZNF84, TPM4, MRTFB, RBL2, PKN2, ASB11, CWC22, SMIM8, CRNKL1, RPL18, EZH1, LMF2, GNB1, EFNA5, NKX3-2, EPHX2, NRXN1, CELSR3, ZNF540, FBXO40, LIAS, GASK1B, EYA3, HSF2, TMEM219, CPA4, HMOX1, ATF3, TTC33, CCSER1, RSRP1, SH2B2, CYFIP1, SERTAD2, ASXL3, KCNIP2, SPINK5, CDH10, FLT1, POMGNT1, CLN3, SERINC2, PDE3A, VASN, CLSTN1, SRPRB, CERCAM, SHC2, SOS2, KLHL26, ZNF546, DENND4C, CELF1, STX1A, MMP24, TNFRSF11B, DBN1, TBCB, RPL3, RASL11B, KCNJ2, ADCY3, GNAO1, RPL27A, ZNF44, PTCD3, RTTN, THBS3, CHPF2, TUBD1, ZC3H6, KHNYN, CD59, TRIB3, PACRG, MTHFD2, SRRM4, YTHDC1, ZKSCAN2, TMX1, NACAD, APOBEC3C, TMEM72, PTBP2, AVIL, KDELR1, MPPED2, ADPGK, COQ6, AKAP19, TXN, ZKSCAN3, CLDN1, ZNF610, FBXO22, DDAH1, N4BP2, BRWD1, TPT1, MOG, TMEM106B, TMEM102, NTNG2, CSNK1G2, UGCG, SORL1, ZMYM3, ZNF611, SFXN3, IGFBPL1, PTPRN, NNT, NDUFC1, KANSL1L, C1orf159, MEX3D, PTMS, LRRC23, GCNT2, IL18R1, PTPRF, CXCL8, NFATC2, SLC25A1, CKAP5, HERC5, SLC7A11, BTG1, PRELID1, PTPRA, TM9SF1, PURA, NIBAN2, MED14, EPS15L1, ZCCHC17, INTU, ALKBH3, AKAP11, ADNP, DKK3, SVIP, EIF6, BOK, TFAP2A, ZNF606, DHRS11, HIBCH, UBR3, SLC16A3, GPAT4, MT-ND4L, TFCP2, KCTD21, MYO9B, CHIC1, SMTN, DDI2, FAM89B, ADGRA3, RASGRP3, ANXA2, ZMAT3, P3H4, TXLNG, SEZ6L2, PIK3R3, ERFE, RAB30, ACADM, ERMAP, DPF3, UAP1, TAGLN, DDX50, DIRAS2, RPL29, RPL31, SEMA6D, GRAMD2B, MBOAT1, KRT18, KCNIP3, SLC16A9, POTEI, AP2A2, PPT1, TTLL12, PLCH1, VTN, NT5DC1, TMEM176A, PTGR2, FBRS, INKA2, UNC93B1, SON, C1QTNF5, INTS8, EIF4A2, DNAJC1, SP4, PPP1R18, OAT, LCORL, RETREG2, MYPN, TMEM132B, DAAM1, CRYBG3, FGF5, LRRC8A, CLHC1, CARNMT1, ANKRD18B, GPATCH11, B3GAT3, PHACTR2, MGAT4C, PKD1L2, PLEKHD1, OCIAD2, RPL7A, ZNF33B, SSH2, EBNA1BP2, HM13, MECR, CFL1, VKORC1, MSI2, IL32, CISD1, KATNIP, ZDHHC24, TMEM121, NDUFA10, POLB, USP48, IL34, MUC1, KLC2, OTUD4, MFSD12, DCAF16, ALG5, CHD1L, HLTF, GPCPD1, MYADM, RASA3, ERRFI1, IL17RA, C5orf22, GFM1, C11orf24, CUL5, SPATA18, PATL2, SLC25A36, KCNQ3, FSTL3, OCEL1, BYSL, ZNF445, CEBPG, UACA, MAP3K6, LHFPL2, NFKBIB, P3H3, ALG3, DDN, RPL36AL, ARSB, RBM18, STRIP2, ALDH1L2, COL4A1, TAF4B, LOXL3, MFGE8, DPY19L2, PRMT2, RPL37, SLC20A1, SOX9, BRD10, XPNPEP3, MITF, PIEZO1, ABAT, PTPN9, PALM3, FXYD5, FERMT3, ABRA, ISL2, PACS1, SEL1L, RAB3C, NDRG1, SLC39A1, SLC1A2, PPP2R2B, SIGMAR1, COTL1, TTC21B, NPR3, PRKAA2, RABAC1, SMIM10L2A, RAB7A, GLIPR2, LIN28B, XXYLT1, ZNF682, SNX11, CAPS2, APC, ZYG11B, TFAM, RABGAP1, PLXNC1, IP6K1, ELOF1, ZFAND2A, TRMT1L, TMEM43, UPK1B, CCDC112, TENM3, SLC37A3, TFPI, PAPOLG, AFF1, UBE2O, TXNDC12, ANO10, RNF181, KIAA1328, MLH3, SH2B3, CDR2, RELB, FGF7, CCDC141, EIF4EBP1, FAABTP, SDHD, GET3, BMERB1, PDLIM4, RELCH, RNF43, MLF1, CD276, ATG14, TLL2, CPEB3, KLHL5, XPOT, FADD, EPM2AIP1, THAP9, OSTF1, TSPAN17, EVA1B, MSC, ADAM19, FOSL2, ZNF10, ZBTB37, FCRLB, HSD11B1, MAPK7, FAM168A, CEP57, COL19A1, PANK1, DACH1, CNIH3, OSBPL3, HMGN5, ENPP5, PPP1R3B, CDR2L, WIPI1, HYOU1, RIPK1, GANAB, GALNT2, NSD3, RAB5IF, GARS1, SLC41A1, NUPR1, GAL3ST3, MAP3K8, PDIA3, ADAM11, IKZF4, DENND6B, ZFP14, SLC60A1, RTN3, ZNF83, DTD1, KAT7, TSPEAR, CEP97, MYOM3, TMEM38B, ABCD2, HERC6, ACTRT3, RAB5C, PPP1R1C, TIMMDC1, TMEM62, UTP25, PARM1, SEMA4F, APMAP, ASH1L, CHRM1, CCDC184, KIF21A, VCAM1, CACNA1H, PWWP3B, TBC1D32, RASL10B, GPALPP1, MYD88, OAZ1, MAPKBP1, MYL12B, KCNH7, MAP3K3, FANCC, BRWD3, AASDHPPT, POFUT1, TAF9B, CAVIN3, FXR1, H2BC9, ETNK1, RHOB, GRB14, PANX1, GABRB2, ATF7-NPFF, PCDHGB7, TP53BP2, CBR1, RPL15, STIM1, TMEM200C, HACD3, PRELP, SLAIN1, FAM219A, HOOK1, ORMDL3, DOCK9, HCCS, TLCD3A, SHMT2, ELOVL1, RNF24, KBTBD6, RPL35, CCNI, RBM12B, C12orf75, TMEM182, SYNE2, SLFN5, PRKAB2, CREB3, BBS10, ELF4, SHPRH, NAB1, SELENOF, SRD5A3, CROT, METRNL, L2HGDH, TRIR, PRTG, SLC15A2, MAP2K2, FYRD1, CHST15, RFX3, EEF2KMT, TNFAIP8, HAS2, BMP2, GJC1, NLK, TMEM181, PDGFA, EFEMP1, PHYH, SLC40A1, POLH, CREB1, OSMR, TYMS, C1RL, SEMA4C, FARP1, FOS, HOMER3, EDEM2, CDH26, CCDC71L, ASH2L, METTL1, NEK1, FAT3, TBXA2R, IRS1, ERICH5, SUSD1, DHRS7B, CEP68, SOCS3, LMCD1, CARS1, ZBTB26, SEPHS2, PROX1, POFUT2, ZNF594, TSPAN12, SLC6A9, GIT2, ACP6, RYK, ZNF638, SPATA2L, KCNAB2, MALL, CAMK1G, SF3A1, GOLGA6L9, SPRED1, BEAN1, SND1, ITPRIPL2, FUOM, RBFOX1, NUTM2D, NTN1, NECTIN2, ARMH4, FTH1, PRKCSH, KCMF1, PTK7, OSGEPL1, SEC61A1, RRP1, ALS2, TRIP10, SRGN, ANP32E, ACADVL, TSLIG3B, SPTBN2, FADS3, SLC9B2, ZNF608, SIAH2, YIPF3, NNMT, IFT38, IL15RA, PAIP2B, BEX2, GPD1, CHAC1, CNST, RAB3IP, LASP1, GFUS, SOCS6, CDH11, CTSC, GBA1, TSPO, ITGB3, CSRNP3, ABCC9, CALD1, JDP2, RCSD1, SLC66A3, PABPC5, TGFBR1, LDLR, ZNF677, PTGR1, RPS3, MPHOSPH8, NUCKS1, PHC1, ERGIC3, C11orf71, DNAH6, SCAMP1, DNAJB4, CALU, SCN1A, FAM217B, CBS, NUDT7, SALL1, CCN2, STIMATE, NME2, SLC2A12, IMPA1, TSPAN4, ALDH6A1, DEPDC5, PCM1, FGFRL1, PLAG1, ATF5, PITPNM1, CTH, CENPB, NPR2, SMAD9, VPS26C, PIH1D1, FGFR1OP2, LYSMD1, GCA, GIPC3, CCDC137, PCDH1, ZBTB10, RRAS, UBA5, ANXA5, EPS8, FKBP1B, TMSB4X, AHCYL1, ASPHD1, RPRD2, SLC2A10, PHYHIPL, PNRC2, CLDN15, PPFIBP2, EMP3, IGFBP5, PARG, MAP2, PSORS1C1, CPSF6, SGPP2, PBX1, HELZ, GNAZ, DGKK, IFT81, RAB15, PLOD3, ZNF521, CNDP2, RECK, MCCC2, EED, PGM3, SNX16, RAB11FIP5, GPRASP1, RBMXL1, P3H1, SPIRE2, SLC16A7, TMED3, MON1B, KIFC2, EEF1AKMT3, SCN3B, RASA4, TMEM161B, TXNRD1, TIA1, GSTK1, BIN1, ADHFE1, ICAM4, C2CD2, GRM1, SPRED2, PHC3, CTIF, PNISR, ABHD10, SNRPB, TRAM2, KIRREL1, CD99L2, SLC4A2, RGPD6, NPTX2, ERLIN1, MT1F, CD81, HADH, SMOX, NR3C2, LOC122539214, FBH1, SLC71A2, MICA, PPP1R9A, NDST3, PGAM2, DNAJC6, CASD1, OTUD3, PGLS, GPD1L, SHKBP1, ANGPTL4, ATP2A3, ITGA5, CCDC138, EIF3B, FGD6, BCL9, MAGED4B, FAF2, YIPF1, ZNF625, SLC25A40, EPAS1, ART3, PHF6, IARS1, ZNHIT1, ANKRD52, SLC35F2, OAF, CDK2AP2, NPC2, RAI14, MRAP2, LIN37, SLC9D1, EPHA7, ESRRG, SLF2, ARMC7, GCC2, FZD7, GNAI3, APBB2, RFX7, SETMAR, AHNAK2, NAGPA, SEC11A, CORIN, TRIM24, RBX1, SRXN1, FAM89A, FIGN, CBFA2T2, C1QTNF1, SLC7A5, ADGRB2, DCAF7, SNAPC3, RPS19BP1, BRD3OS, SLC35F6, VPS36, ZNF561, JTB, SETDB1, ZNF793, BEX3, MAP7D2, KRABD3, PAQR8, USP37, AFF3, CDKN1B, MRPS25, SYT1, FANCL, PVR, IMP4, THSD4, ISYNA1, ADAMTSL1, PCCB, CHD7, VPS13A, ADM2, MXRA8, MAP2K6, EPB41L3, PUDP, PPP1R12C, PKNOX2, PPP1R3E, RRBP1, SCAMP5, NOPCHAP1, PLXDC1, RSBN1, DNAJB1, PREX2, GPR108, MT1X, RPS6KA4, STAMBPL1, PCDHGB6, SH3BGRL3, SLC35C1, SPSB4, EIF2AK3, LONP2, ITGA4, TRPC3, HTATIP2, ID2, PLCB4, MTERF2, ITGA3, PEX26, TJP1, ZNF263, DUSP1, ZNF469, RPL22L1, SEC14L5, FGL2, FOXO1, FAM199X, CLDN9, S100A16, KLF7, VLDLR, ZDHHC18, GRIK2, TRUB1, MXD1, EPHX1, MAPK3, SEM1, CHCHD2, UBN2, ZNF141, TBC1D16, FSCN1, CLASP2, TAGLN2, CEP83, EBF4, RD3L, GP5, MED28, TRIB1, PHKA1, ARK2N, PHGDH, HCN1, TMEM163, TSPYL4, PLEKHO1, NUP42, KCNMB4, KIF3C, CTSD, SGCB, ZBBX, ZNF433, G6PD, P2RX5, NAP1L4, ZNF738, EFNA2, PLXND1, ELAVL1, L1CAM, TOX2, LAMP3, GTPBP2, ERI3, ANAPC13, TFE3, MAP1LC3B2, PIK3C2B, SNTB1, PLEKHA7, CCP110, TCEA2, DNAJB11, MYSM1, NEK9, ZDHHC9, NMI, SYNPO2, LIPA, PTPN4, PHETA2, NCOA7, PCMTD2, PDE7A, L3HYPDH, TMEM165, GNAI2, REV3L, CMTM7, FTL, NUP62CL, RIPOR2, JAM3, GSTA4, CTDSP2, RRAS2, CSNK2A2, KIAA0586, ACAT1, CD151, ZNF701, CHRNA3, ZBTB18, KIAA0753, HAGHL, ICAM1, AVEN, PCDHGB4, AMACR, PKIA, RIC8A, ITGB1, PDIA4, ARMCX1, H2BC7, EPHA3, HDIP1, PTX3, SAP30BP, RPS8, TET1, UBR5, TCEA3, SORCS2, CAP1, SLC39A13, PRUNE1, ABCA5, TARS1, GRIN2A, DNAI3, SLC2A6, SDHC, TET2, SYNJ1, MRPL35, PLAUR, MPHOSPH9, RPL14, PBRM1, ADAMTS14, FLI1, CXXC4, PHF10, MYH9, ERP29, CTNNAL1, HMCES, RXRG, CFAP221, NAMPT, OAZ2, FGF12, R3HDM1, HS3ST2, ZNF808, DTWD1, CCM2, COASY, DAXX, CAMKK2, ANKAR, SCAMP4, RPS7, ZFAND1, ATAD2B, EIF4A1, STUB1, GLCCI1, FSIP2, MLPH, NUDT6, BDKRB2, VAC14, PIK3AP1, UBE2J1, GOT2, POLG2, TULP3, UBA3, RAB6B, USP46, RDH10, GUK1, TMT1A, SYNJ2BP, GNB4, DBT, LAMP1, RNF121, PLCXD3, PSMA7, HSPA6, CENPC, KBTBD8, CCNQ, WDR1, SESN3, SLFN11, UFL1, TUG1, MAP3K1, ATP9A, ADD3, ELP4, SUCLA2, CPEB2, CDCA7L, MYLK3, ATF7IP, PSENEN, DGKQ, MGAT4A, TIMP4, B4GALT4, CHRM3, ZNF880, C11orf87, CNPY2, CNIH4, LIMD2, PPP2R5D, JUN, TOB1, PAXBP1, CTNNB1, POLE4, GABPA, MAPK8IP1, TNC, ALAD, FUBP1, CFLAR, APBA2, SHISA5, RPN1, ABCB1, NSMF, ACTG1, AKAP9, COA7, SLC6A15, XNDC1N, SEMA3A, HIRA, ADAMTS2, CAVIN1, HSDL2, GOLGA1, ECE1, COQ8A, LRRC32, RPL28, MYOM2, ZDBF2, SLC25A43, PRDX4, EIF1AD, KAT6B, KLF11, TRAPPC5, DUSP28, TRPC4, TRIO, MRPS9, HSPB6, MEAK7, ARSD, EXOSC6, CDS1, MYO1C, NPIPB3, CAPG, DOK1, CCDC146, RUNX1T1, CD9, PPWD1, CLCN4, PRAF2, ARMCX6, TNNT1, ITPRIP, NELFE, NVL, ZBTB7A, RPL7, TTC39C, LIMA1, ACVR2A, LMOD3, SZRD1, THAP6, CCDC107, VSNL1, HMGA1, ATP13A2, KPTN, PTCHD1, TNFRSF1A, CARD8, PKN1, MRPS30, SH3BGRL2, ASB15, PPM1K, TMEM144, HIPK1, KLHL29, COLGALT1, GRAMD1A, SFXN2, WDR54, ORC2, MBIP, PTTG1IP, ANKRD18A, CEP350, CCDC93, ZNF772, FBXW9, NOTCH3, TP53INP1, MTFR1L, EID3, DOCK6, PFKL, SUSD4, PDE6A, LRRC14B, DRD1, H3C8, FRMD4B, NFIX, AASS, ZNF711, WDR45, SUPT20H, MID1IP1, RACK1, ZNF518A, F11R, ITM2A, BRD4, DAPK3, EPB41L4B, ADRB2, RPS14, SESN1, CNTNAP1, CRPPA, PNMA8A, USP10, RALA, HSPA4L, SEL1L3, MON2, CREB3L2, PIP5K1B, LIN7A, MTUS1, ESYT1, PLIN3, TM4SF1, TXNDC5, ZNF493, NEU1, TIMP2, SSR2, TBL2, GLIS3, COL5A1, DGKE, MCC, FANCM, TRIM56, P4HB, SBNO2, ARL14EP, CD84, ANKRD40, MIPOL1, WDSUB1, GCFC2, ANK1, MFAP5, COPG1, SH3RF2, TRPC4AP, PRICKLE2, UBQLN2, CARD10, C3orf52, USP33, PEX1, FNDC4, EHBP1L1, TRPC1, PDE4A, CNTLN, DLGAP4, TMEM109, TOMM70, CMKLR2, TM2D2, CTTNBP2, COL15A1, NAA16, SLC26A9, TPST1, UBE2L6, FBXO17, CD44, RAB34, GPD2, ARF6, SPHK1, CYB5R1, IRAG1, CAPZB, GALNS, ARMCX5-GPRASP2, DTWD2, NPAT, CNOT6L, CSRP1, TPST2, COQ9, UBR1, FRY, CNIH1, PLEC, COL4A6, INPP5F, ARMC9, CYP4F12, FAM169A, VSTM2L, TRADD, PLCG2, FBXW7, EIF1, RFX5, HRH1, CERS4, B3GALT6, FIBCD1, DYRK2, PDK3, MOB3A, C2orf69, CCNB3, DBNDD2, STC2, ZSCAN31, SATB1, OSTC, MMP14, STEAP1, PPP1R3A, IRAK2, DUSP23, EID1, RPS6KA3, MED20, CACNA1D, ZYX, WEE1, HS2ST1, PAAF1, BRI3, ELAVL2, BHLHE40, STAB2, MTPAP, ZXDA, ST6GALNAC5, JMJD4, C9orf72, ACBD5, PDZD2, KDELR2, C2CD5, SLX1B, HEXA, GOPC, LIX1, SHROOM1, GAS7, PPP1CA, EID2B, TSPAN7, PNMA2, MGAT4B, UCK2, TSSK3, NECAP2, ANP32A, PDE6D, FAM184A, ANKRD20A1, TCF21, EEF1A1, DUSP22, CX3CL1, MT-ND5, NFYB, RNF187, PLEKHG1, CTSA, STRBP, EPHA4, PEA15, SHROOM3, ITGB4, PPP1R11, TRAM1, NPTX1, ATP6V0B, EEIG1, CD63, ERBB4, EVC2, STK10, MYO1E, GALNT8, GANC, TRAPPC11, LYN, PYCR1, ATF4, FERMT2, F8, KLF6, FBL, EFCAB7, FYN, MYH7B, NMNAT2, RHOG, STT3A, ENO2, FAT1, MRTO4, MPZL1, HEATR5B, IL33R, LRRC3, FAXDC2, TMEM176B, PCBP3, SLC1A1, KPNA5, POLR1E, H2BC8, FKBP9, CLIP2, RPN2, BOD1L1, PEG10, PHKA2, TJP2, KLF2, TMEM9, ZNF442, NOVA2, CPNE7, STX7, TBL1X, BKGD, NSD1, ATP10A, MPRIP, MGA, RNF145, PPIB, IGSF8, CYP39A1, ITPKA, B3GALNT2, SEC61B, NQO1, SPIRE1, ZNF780B, SGSM1, ZBED8, HNRNPAB, ABCA3, HK2, PGAP1, TMEM258, DOK3, GPR22, MARCHF3, ATG101, FLII, VWA1, KXD1, RAB8B, STOML1, ZNF587, RND3, LRRK2, TMSB10, MLXIP, TSPAN11, SCARF2, PLEKHG3, GOLM1, NXPH4, HLA-C, TFDP2, IMPDH1, PRSS35, DEPP1, MED10, JMY, ABRACL, SLC39A9, TUT4, TXNDC11, RAMP1, PRDM5, LSM10, ATE1, TRAF7, FN1, SLC16A14, SENP7, MYC, AXIN1, MEDAG, RAPH1, CLPTM1L, GPRASP2, UCHL1, MMP19, MAPDA, RASSF3, MARS1, ZNF585A, FBXL5, NDUFA5, NUP58, ERC2, FAM168B, S100A11, FRMPD1, PCNA, CRY2, NRXN3, TMBIM1, WARS1, FRK, KDM1A, EEIG2, RANBP2, C22orf39, CEBPZOS, ACTR3B, PANX2, BMP8B, TMEM64, DMAC1, KY, PSMB2, ARHGAP24, NMNAT3, COMT, ATCAY, RAB36, SELENOS, PLEKHH1, RRP7A, PRMT2IP, C8orf58, OS9, TMEM168, PSIP1, POLR3GL, SYVN1, SAT1, ASPHD2, ABLIM3, GUF1, OPA1, NKTR, MOGS, NANS, SPRY1, FRMD8, NAGLU, COL12A1, ACTN1, CDH13, CPQ, TMEM208, ADAP1, DHCR24, SPNS1, SWI5, UBL4A, RPL12, NUP85, IL4R, TBC1D9B, ARAF, RHOA, TMEM273, TTC12, ATAD3C, MYRF, CCNL2, NTPCR, HSPA5, DHRS9, SARM1, CHMP3, BACE1, TRAPPC13, PLSCR1, SERGEF, PSMB1, JPH3, NR1H2, MAF1, PDIA5, TCF4, SLC35G2, SH3GLB1, PLEKHA6, CCDC85C, TBX5, PLA2G4C, TTC9, LGALS1, MTMR1, FKBP10, SLC1A5, C1orf56, AKT1, TMED9, DNAJC19, FAM50A, FLNA, BACH2, TNFRSF9, HPS5, HSP90B1, ZRANB3, LPAR5, IGFBP7, NOMO1, SLC43A3, WTIP, PGM5, CAPN3, POLR2J3, INPP5D, PPFIA2, CCN4, ICA1, ISG20L2, TCEAL7, DZIP3, LNP1, CAMK2A, XPO1, APCDD1L, PCLO, PTEN, DNAJB12, RPL23, ARL5B, KLF4, ARID5A, PARD6G, CXADR, CMBL, EEA1, LOX, ANKRD6, CADPS, ABCC4, PPIL4, UNC13A, RPL10, CXCL2, CDYL, PCDHGA7, ACVR1, RPS11, COX7A1, FKRP, ARHGEF2, SGPL1, KLF16, MAFG, SC5D, MYH11, RGPD8, RAB11FIP1, HYAL3, SEC24D, TNFRSF10C, DUSP19, RPS18, ACOT9, HINT3, ZNF91, FSD1, RAPGEF6, SORD, SV2A, COBLL1, ADAMTSL5, XPO5, GXYLT2, TRIM54, FLNB, NECAP1, RCN1, RGS6, SLC35B2, THSD7A, CNN3, UST, BAZ2B, EXT2, ACP2, PPARG, OR4F17, CACNB1, ZFAND4, SH3BGRL, SLC39A11, RASSF9, RPL32, SLC25A23, RALGPS1, FYCO1, RPL6, PKIB, PLAAT1, ALDH3A2, FRRS1L, ANAPC11, CDKL5, DAB2, RNF185, DAP, DIP2A, WDR46, SPN, LRRC10, RBM27, NCOA4, ZNF12, CD200, PLBD2, PGD, TGOLN2, MYO1D, FAM241A, P2RX1, ARF3, LIMK1, SLC35A2, MMACHC, SCN9A, LZTS3, ACKR1, MEIS3, ANXA1, LMO7, CXCL12, GNG12, SLC35F3, SLC25A27, FNBP1L, ULBP2, CASP4, PSMG3, KLHL17, CLCF1, GCC1, TMBIM6, VIM, INTS6L, LURAP1L, SPG11, ZSCAN30, ARHGAP45, SIN3A, RNPEPL1, GNPNAT1, CCDC160, FRA10AC1, PCF11, ZMYM1, TCAIM, TPRG1L, ENTR1, RGS10, GPC6, SLC7A1, ZDHHC3, CHSY3, MTARC1, SCN2A, PHIP, LOXHD1, IL17RB, RPL18A, SLC39A7, LITAF, MOB1B, MRPL43, SERPINB8, P4HA3, FBXL16, TXLNB, SIRT5, SLC6A1, INSR, GPRIN3, DECR1, VPS50, LANCL1, HMG20A, SDF2, UGT8, ATXN1L, NFE2L3, DNMT3A, DPAGT1, CCDC92, NHLRC2, HERPUD1, CREB3L1, TYRO3, RBM41, USP45, TMEM263, PNP, DPYSL2, POMT2, BCAP31, ARHGDIA, DPYSL3, LTA4H, EIF5A, PHKB, HTR4, ZNF708, JAGN1, MVP, RPLP0, NIBAN1, NCLN, ALCAM, ADGRE2, PDE1A, ALDH1A2, IL1R1, NPM1, MSL1, KLHL7, SYDE2, BID, CCN1, ZNF516, MIF, NIBAN3, CLOCK, SCAI, ITGA10, ZNF552, GATM, CTDSPL2, STBD1, FCHSD1, CALHM5, CARF, TKT, ZNF385B, TCIRG1, CSMD1, RIMS3, ADAM15, MC5R, FHL1, FILIP1L, GSDME, DDIT3, GALNT5, DPM2, ZNF107, POLK, ADAM9, RPS27A, RAB8A, MYCL, ZFP57, MICB, XBP1, CLIC1, MSANTD2, SARAF, STK16, CTSL, SNX9, ACTB, SLC35H1, MB, ADPRHL1, CPVL, ZBTB20, RGMB, ADRA2B, ZNF441, GFM2, TOR3A, HEY2, HHATL, TNFRSF19, CNOT9, UQCRC2, CCT5, PCK2, KCTD17, SPTAN1, CBR4, ATP2B1, RCE1, SV2C, AGL, SUSD2, ZNF626, DCLK1, GOLGA8N, TPRA1, GNB2, IFNGR2, NTN4, WWP1, AQP1, CKAP4, LIX1L, KIAA0930, FBLL1, TALDO1, ERO1A, PSAT1, ITLN1, PAPPA2, RBM5, MYOF, ZNF248, ERI2, APRT, SUZ12, ZNF8, RUBCN, PTBP1, DAD1, FBLN2, AKAP1, PPP1R12B, NCALD, NADK, KDM5B, PALM, S1PR1, SRD5A1, NIPSNAP3B, CERS2, HPS1, ST6GALNAC3, GATAD2A, RAC3, GRK3, PLCD4, TEAD4, ZNF704, DOP1A, UBE2G2, AMFR, RBM15, CEACAM19, CNTNAP3B, PARP1, SLBP, MBNL3, PROSER2, PHF7, MANF, SETDB2, IGF2BP1, ZNF621, GPR183, RASGRP1, RPS4Y1, LIG3, AIFM2, SURF4, CMIP, UNC119B, SPAG16, SLC37A1, HAPLN1, IREB2, MTHFD1L, LYPD6, KDM3B, ARRDC3, ZNF586, POGZ, TEAD1, CACNA1G, GPR137B, MYDGF, NDRG4, PPP1R14B, PEPD, DDX24, DDA1, LRRC59, TMEM115, MRPL42, B4GALT5, SCARB2, ASNS, MNT, MPDU1, LDB2, IRF1, CILP, ARHGAP6, CA14, PYGL, ENDOD1, PCDHGA10, LRRTM3, SMAD5, NUDT13, ANKRD2, NAALAD2, ANKRD26, TWIST2, FRMD3, DSP, CARMIL1, LRRC39, ARPC1B, DENND1B, LTB4R2, SETD6, ZNF773, KIAA1217, SCRN3, SMC3, NHLRC3, VAT1, ACLY, PLSCR4, BCL2L11, SH3BP5L, EDRF1, CYB561D1, PSAP, SLC5A6, ALDOA, ZNF431, PUS10, GGCX, SERPINH1, RPS10, SLC35B1, HOOK2, IKZF2, RERG, ENO1, DICER1, ANO5, FAM174C, CEP192, MIF4GD, RDX, ZSCAN16, RPAP2, ZNF652, AXIN2, CMTM3, CTSB, DSC2, AMPH, P4HTM, QPRT, BACE2, RPL37A, RAB13, CLTA, RER1, S100A10, MYBPC2, SUMF1, SOX5, PRKG2, FAM114A1, SORBS3, LNX2, PPM1D, VASH2, CADM3, SUMF2, SLC35E1, PTMA, TLR4, EFHD2, COL4A5, SLC6A6, AKT1S1, MAP4, MAP1LC3B, PLP2, CACNB4, MAFF, ZDHHC21, TPM3, IL6, ATP2B4, SLC35A4, KAT2B, IQGAP1, LMAN2, RUNX1, MAN2B2, TOP1MT, INF2, FBXO3, TGIF1, NAPEPLD, MUC19, RCN3, NUMBL, DGKB, ATP6V0E1, NOS3, CTSV, MTR, RARB, CIPC, RNASET2, TBX15, HLA-E, PWP1, B3GALT2, IL1RAP, SPTLC2, PXDC1, AREG, TCEAL1, OPTN, ICMT, TNFRSF12A, MRPL17, LEMD2, DNAAF10, PDIA6, ARL4C, PPARD, PRNP, TOR1B, INTS13, MN1, RTN4RL1, PPP2R5B, SH3TC2, ATP1B3, COMMD3, MT2A, ARPC2, PDLIM7, ARG2, QPCTL, NFYC, LONP1, E2F7, CPNE4, FGF13, NPY2R, ELMOD1, DDHD2, NEDD8, H6PD, HECW2, CCDC88A, FASTKD1, ERGIC1, SEPTIN6, RALGPS2, MTURN, CHN1, MAPKAP1, TBC1D31, B4GALT6, STK40, ARHGAP28, JOSD2, NEURL1B, FOXJ3, RFLNB, CDKL2, ACADSB, ABHD17C, FNDC3B, KCNG1, CYP7B1, ALG1, ULBP1, ITGB5, ATP8B1, TBC1D22A, CEP290, TMEM268, PAPPA, STUM, GBE1, SECISBP2L, SLC8B1, GLB1, RCBTB1, OPN3, FAM227B, QSOX2, FKBP2, EYA4, ZNF154, RCOR1, ZFYVE16, PLA2G15, TOR1A, SREK1, CCDC121, LOXL2, BMP1, TRIM33, SCIN, SLC52A2, PSMD9, SNAP91, RPL26, BUD31, CFTR, DLG2, TRIM5, OTOGL, RGS4, RAB32, FMR1, CSGALNACT1, ZMAT1, SLC27A6, ANXA11, BCAN, MLLT3, ZNF106, TSPAN14, AK1, TOGARAM1, RBM24, ZNF737, JOSD1, ZNF292, CD99, GRB10, MCOLN1, SPHKAP, MAML3, DDOST, TNS1, PDZRN3, RPL13A, ARSJ, CAPN7, SEMA3C, PDLIM3, PIAS1, G3BP2, SLC3A2, SCYL1, CEP44, TMEM147, MDH1, GDI1, BCAT1, GREB1, LMBR1, MXRA7, SARS1, NKD1, IRAK1, VANGL2, CYFIP2, RNPC3, NUDT21, EDIL3, PTPRH, TMEM14A, BEND6, ZNF763, WDR37, PDE8B
Column: 10565_2024_9880_MOESM1_ESM.xlsx-S5-gene

Genes (6): UCHL1, SLC7A5, CDH13, IL6, ATAD3C, PTX3
Column: 10565_2024_9880_MOESM1_ESM.xlsx-S7-Gene

Paper: PMC11213733 (part 2 of 2)
